Gene lists read by software from the paper's tables and supplementary files (Rummagene). Names were converted to human gene symbols, whatever the organism studied; row order is not kept.

Genes (19): AMY2A B2M CCND1 CDK1 CPT2 GCG GHRL HIF1A INS KRT19 MUC1 NEUROD1 NEUROG3 NKX6-1 PDX1 PPY SIRT1 SOX9 SST
Column: mmc1.pdf-2-Human_gene

Genes (999): A1CF ABCA1 ABCA2 ABCB1 ABCB6 ABCC3 ABLIM3 ACADL ACAT2 ACER2 ACP5 ACSL5 ADA ADAM8 ADAMTS14 ADAMTS9 ADGRF4 ADGRG6 ADH6 ADM2 ADORA2B ADRA2A AGER AGFG2 AGR2 AGT AGTR1 AK4 AKAP13 AKAP7 AKR1C3 ALDH1A3 ALDOA ALDOC ALKAL2 ANG ANGPTL1 ANKRD22 ANKRD29 ANKRD37 ANKZF1 ANLN ANO1 ANTXR1 ANTXR2 AOC2 APCDD1 APLN AQP5 AR ARHGAP11A ARHGAP27 ARHGAP28 ARHGAP42 ARHGAP6 ARHGEF19 ARHGEF39 ARID5A ARL14 ARL4C ARRB1 ASAP3 ASF1B ASIC1 ASPH ASS1 ATF3 ATF7IP2 ATP10B ATP1B1 ATP2B4 ATP8B2 AURKA AURKB AXL AZGP1 B3GALT1 B3GNT3 B4GAT1 BACH2 BAIAP2L2 BAMBI BBC3 BCKDHA BCL2 BCL2L11 BCO2 BEND7 BEX1 BFSP1 BHLHA15 BHLHE40 BIK BIN1 BIRC3 BIRC5 BMF BMP2 BNIP3 BNIP3L BORA BRIP1 BST1 BTG2 BUB1 BUB1B C1R C1S C5 C5AR1 C6 CA12 CA9 CACHD1 CACNA1D CALB2 CAMK1D CAMK2N1 CAPN12 CAPN8 CAPRIN2 CASP1 CAV1 CCDC112 CCDC183 CCDC40 CCDC69 CCL2 CCL22 CCNA2 CCNB1 CCNB2 CCND1 CCNF CCR1 CD36 CD52 CD53 CD74 CD83 CD84 CDC20 CDC25A CDC25C CDC45 CDC6 CDCA2 CDCA3 CDCA5 CDCA7 CDCA8 CDH2 CDH22 CDK1 CDKN3 CDR2 CDT1 CEACAM7 CEMIP CENPA CENPF CENPM CENPW CEP55 CFB CFI CHEK2 CHST4 CHST7 CHTF18 CISH CIT CITED2 CKAP2L CKS2 CLDN1 CLDN2 CLDN23 CLDN6 CLIC5 CLMP CMPK2 CMTM3 CNN1 CNNM1 CNTN4 COL13A1 COL17A1 COL27A1 COL9A2 COL9A3 CP CPEB2 CRABP2 CRACDL CRCT1 CREB5 CREBRF CRP CRYAB CRYBG2 CSF1 CSF2 CSMD2 CSRNP2 CST6 CTDSPL CTNNAL1 CTSS CX3CL1 CXCL16 CXCL2 CYB5B CYB5R2 CYBB CYGB CYP1B1 CYP26B1 CYP27A1 CYP2B6 CYP2S1 CYP4X1 CYS1 DAAM1 DACT2 DAPK2 DAPL1 DCLK2 DCSTAMP DDIT3 DDX11 DENND2C DEPDC1 DEPDC1B DHCR24 DHCR7 DHRS13 DIXDC1 DKK3 DLG4 DLGAP5 DNM1 DOK5 DOK7 DPCD DPY19L1 DRAM1 DTL DTYMK DUSP1 DUSP10 DUSP4 DUSP6 DUSP8 E2F1 E2F2 E2F8 EBP ECT2 EFNA3 EGLN3 EMC9 EME1 EMP2 ENAM ENO1 ENO2 ENOSF1 ENTPD3 ENTREP2 EPHB3 EPPK1 EPS8L3 EPSTI1 ERCC1 ERCC6L ERMP1 ERN2 ERP27 ESPL1 ESPN ETS1 ETV1 ETV4 EVI2B F12 F5 FABP4 FADS1 FADS2 FAIM2 FAM13A FAM162A FAM169A FAM43A FAM89A FANCA FANCD2 FANCI FBLN5 FBLN7 FBXO17 FBXO32 FBXO5 FCER1G FDPS FEM1C FERMT1 FERMT3 FFAR4 FGF11 FGF19 FGF2 FGFR2 FGFR3 FGFR4 FGL2 FGR FHDC1 FHL3 FILIP1L FKBP10 FLNC FLRT2 FLRT3 FLT3 FOSB FOSL2 FOXI1 FOXM1 FOXO1 FOXQ1 FPR3 FREM1 FRMD3 FRRS1 FSD1L FSTL1 FSTL3 FUT8 G6PC1 GAB2 GABRE GADD45A GAL3ST1 GAL3ST4 GALE GALNT14 GALNT5 GAMT GAPDH GAS2L3 GASK1B GBP1 GCH1 GCHFR GCNT4 GDF15 GEM GINS1 GINS2 GINS4 GIPR GJB3 GLB1L2 GLDC GLIPR1 GLIPR2 GMDS GOLGA7B GOLGA8A GOLT1A GPI GPNMB GPR161 GPR176 GPR37 GPR39 GPRC5B GPSM2 GPX2 GRHL1 GRIP1 GSC GSDME GSTM3 GTSE1 GUCA2B GUCY1A2 H2BC21 H2BC5 H4C8 HASPIN HAVCR2 HDAC5 HDAC9 HERC5 HERC6 HEXIM2 HFE HGD HILPDA HIVEP1 HIVEP2 HJURP HK2 HLA-DPA1 HLA-DRA HLA-DRB1 HLA-DRB5 HMGA1 HMGB2 HMMR HMOX1 HSD17B8 HSPB1 HSPB8 HUNK ICAM1 ID1 ID2 ID3 IER3 IFI16 IFIT2 IFIT3 IFRD1 IGF2BP3 IGFBP1 IGFBP3 IGFBP4 IGFBP7 IGSF6 IL1B IL1R1 IL20RA IL22RA1 IL23A IL32 IL37 IL6R INA INHBA INKA2 IQGAP3 IRAG2 IRAK2 IRF1 ITGAM ITGAX ITGB8 ITIH2 JMY JUN JUND JUP KCNE3 KCNJ13 KCNJ15 KCNJ16 KCNJ5 KCNQ5 KCTD16 KDELR3 KIF11 KIF12 KIF14 KIF15 KIF18A KIF18B KIF20A KIF22 KIF23 KIF26A KIF2C KIF4A KIF5C KIFC1 KISS1R KIT KLF11 KLF2 KLF6 KLHL13 KLHL24 KLK6 KRT17 KRT4 KRT5 KRTAP2-3 LAMA3 LAMP3 LAMP5 LAPTM5 LBH LCP1 LDHA LEMD1 LETMD1 LGALS1 LGALS9 LGR5 LHFPL2 LIPG LMNB1 LONRF2 LOXL2 LOXL4 LPCAT1 LPL LRP5 LRP8 LRRN1 LTB LTBP1 LTBP3 LURAP1L LY6E MAD2L1 MAF MAFB MALL MAMDC4 MAOB MAP1B MAP1LC3A MAP2 MAPK8IP1 MAPK8IP2 MARK1 MASP1 MAST4 MB21D2 MCAM MCM10 MCM2 MCM6 MEGF6 MELK MFNG MFRP MICAL3 MICALL2 MID1 MIF MINAR1 MKI67 MLPH MMAB MMP1 MMP11 MMP12 MMP24 MMP9 MND1 MNMIP1 MNS1 MPI MPZL2 MRAS MSMO1 MSMP MSR1 MSRB3 MST1R MT3 MTCP1 MTFP1 MTMR12 MTSS1 MUC13 MUC5B MUC6 MVD MVK MXD3 MXRA5 MYBL2 MYEOV MYL9 MYO5B NCAM1 NCAPG NCAPG2 NCAPH NCF2 NCKAP1L NCOA7 NDC80 NDRG1 NDRG4 NEGR1 NEIL3 NEK2 NEK6 NEURL1 NEXN NFATC1 NFATC4 NFIL3 NFKBIA NGEF NID1 NID2 NKD1 NKX3-1 NLRC5 NME4 NOCT NOSTRIN NPL NPPB NPPC NPR1 NPTXR NQO1 NR1D2 NR4A1 NRM NT5E NUAK2 NUF2 NUP210 NUP62CL NUSAP1 ODAM ORC1 OTUB2 OTUD1 OXTR P2RY2 P4HA1 PAG1 PAK3 PAMR1 PAPLN PAPPA PAQR8 PBK PC PCDHB5 PCLAF PCLO PCSK9 PDE10A PDE3A PDGFA PDIA4 PDK1 PDLIM1 PDLIM3 PDP1 PDZK1 PFKFB4 PGAM1 PGBD5 PGK1 PGM1 PGM2L1 PHF19 PHKA2 PHLDB2 PIF1 PIK3CD PIMREG PITPNM3 PIWIL4 PKDCC PKM PKMYT1 PLA2G4C PLA2G7 PLCL1 PLEK PLEKHG1 PLEKHM3 PLEKHO1 PLEKHO2 PLK1 PLK4 PLOD1 PLOD2 PMAIP1 POC1A POLE2 POLQ PON3 POU2AF3 PPFIA4 PPP1R12B PPP1R15A PPP1R3C PPP2R2B PRC1 PRDM11 PRICKLE4 PRIM1 PRKD1 PRR11 PRR7 PRSS21 PSG4 PSG5 PSRC1 PTGER4 PTGES PTPRR PTTG1 PTX3 PXDN PYROXD2 QPCTL QPRT QSOX1 RAB11FIP1 RAB26 RAB31 RAB34 RAB38 RAB39B RAB3B RAC2 RACGAP1 RAD51 RAD54L RAP1GAP RAPGEFL1 RARRES2 RASAL1 RASGRP3 RCAN1 RDH5 RDM1 RECQL4 REEP1 RELB RETREG1 RGCC RGS2 RGS4 RGS5 RHOB RHOQ RHOU RIBC2 RIGI RIMKLA RIN1 RNASE4 RNASEH2A RND1 RNF128 RNF43 RORC RPL17 RPL22L1 RPL29 RPL39L RRAD RRAGC RRM2 RSAD2 RTN4RL1 RUNDC3B S100A14 SAA1 SACK1D SACS SAMD9L SAPCD2 SATB2 SBK1 SCARA3 SCARB1 SCD SCEL SCML1 SCNN1G SEC14L4 SECTM1 SEMA4B SEMA4G SEMA5A SEMA6D SERPINA1 SERPINA4 SERPINB2 SFN SFR1 SFTA2 SGK2 SGO1 SGTB SH3PXD2B SHC2 SHC4 SHCBP1 SHISA2 SHMT1 SKA1 SKIL SKP2 SLAMF7 SLC12A2 SLC14A1 SLC15A2 SLC15A3 SLC16A3 SLC16A5 SLC16A9 SLC22A15 SLC26A11 SLC26A6 SLC29A2 SLC29A3 SLC2A1 SLC30A4 SLC31A2 SLC3A1 SLC3A2 SLC45A3 SLC45A4 SLC46A3 SLC6A6 SLC7A8 SLCO4A1 SLFN13 SLFN5 SMAD7 SMAGP SMC4 SMIM10 SMOC1 SMPD3 SNCG SNTB1 SNX25 SOCS2 SORBS1 SORBS2 SORCS1 SOX11 SOX4 SOX8 SPAG4 SPAG5 SPC24 SPC25 SPDEF SPI1 SPON2 SPRR2A SPRY1 SPRY2 SPRY4 SPTSSB SQSTM1 ST3GAL1 ST6GALNAC4 STARD4 STAT5A STC1 STEAP1 STEAP4 STK38L STOM SULT1A1 SULT2B1 SUSD3 SV2A SV2B SWAP70 SYNC SYT11 SYT12 SYT13 SYT8 SYTL1 TACC3 TAGLN TBXAS1 TCF19 TCN1 TENT5A TESC TFAP4 TFCP2L1 TFF1 TFF2 TFF3 TGFB1 TGFBR2 THSD7A TIAM2 TICRR TIPE1 TK1 TLCD3A TLCD5 TLE6 TLR2 TM4SF18 TMCC3 TMEM107 TMEM132C TMEM140 TMEM141 TMEM154 TMEM156 TMEM217 TMEM37 TMEM97 TMOD2 TMPRSS11E TMPRSS4 TMT1B TNFAIP3 TNFRSF11A TNFRSF19 TNFSF10 TNFSF11 TNNI2 TNNT1 TNS2 TNS4 TOP2A TP53INP1 TP53INP2 TPI1 TPM1 TPM2 TPPP TPPP3 TPX2 TRAF1 TRIM22 TRIP13 TRNP1 TROAP TRPM8 TRPV4 TSHZ2 TSPAN4 TST TTK TUBA1A TUBA4A TUBB2A TUBB2B TUBB3 TUFT1 TXNDC17 TYMP TYMS TYROBP UBASH3B UBE2C UBE2T UBR4 UGT2B15 UHRF1 UNC5B UPK1B VEGFA VGLL3 VILL VTCN1 WDR47 WDR54 WDR76 WEE1 WFDC2 WNT4 WNT7B WNT9A WSCD1 XRCC3 XRCC4 ZBTB10 ZBTB20 ZBTB21 ZBTB46 ZC2HC1A ZC3H12C ZC3HAV1L ZMYND15 ZNF135 ZNF215 ZNF250 ZNF35 ZNF425 ZNF582 ZNF600 ZNF703 ZNF763 ZNF844 ZNFX1 ZSWIM4 ZWINT
Column: mmc3.xlsx-DEGs-Table_S6_Bulk_mRNA-sequencing_data_and_analysis_related_to_Figure_5

Paper: PMC10904999
